Source: Rummagene, which extracts columns of genes from supplementary tables. Genes are given as human symbols even where the study used another organism, and not in the table's order.

Genes (14): ABCA7, APOE, APP, BIN1, CD2AP, CD33, CLU, CR1, DYRK1A, EPHA1, MAPT, PICALM, PSEN1, PSEN2
Column: 1742-4933-8-7.nxml--Familial_Genes
Caption: of developing AD is around 70% [23] but familial AD accounts for less than **1**  Schematic Overview of Major Alzheimer's Disease GeneAPPPS1PS2Risk GenesAPOETAUDYRK1AGSK3βNew GWAS GenesCLUPICALMCR1BIN1ABCA7MS4ACD2APEPHA1CD33

Paper: PMC3192749
